Paper: PMC12263484
Gene lists read by software from the paper's tables and supplementary files (Rummagene). Names were converted to human gene symbols, whatever the organism studied; row order is not kept.

Column: 240_2025_1809_MOESM18_ESM.xlsx-hubgenes-ensgs; 240_2025_1809_MOESM18_ESM.xlsx-hubgenes-gene_names
Genes (115): ABAT, ACMSD, ACP3, ADAMTS8, ADGRA1, ADGRE1, ADGRL2, AGAP1, AHRR, AKR1C3, ALX4, ANKRD34B, ATRNL1, BLVRA, BPIFB1, BRWD1, CAPZB, CCDC180, CCNT2, CDC42EP3, CENPN, CMTM8, COL14A1, COL4A4, CPM, CSMD2, CSTPP1, CTTNBP2, DARS1, DCDC2C, DEFB123, DPF3, DST, DYNC1I1, EXOC3, FHIT, FMO3, FUT2, GCNT1, GCSAML, GNG7, GRID2, GRM5, HECW1, IL19, KCNC2, KIAA0930, LCT, LHFPL3, LMF1, LPP, LSM5, LTBP1, LYN, MAMSTR, MAP3K19, MCM6, MEGF10, MFSD1, MFSD6, MICAL3, MLF1, MSRA, MUC12, MYBPHL, MYO6, NADSYN1, NFIA, NHLRC2, NOS1, PALLD, PASK, PLCL1, PPARG, PRDM16, PREX2, PRR16, PSMA5, PTPRE, QRFPR, R3HDM1, RAB3GAP1, RAI14, RAP1A, RSRC1, SACK1E, SEPTIN9, SGCG, SGCZ, SHLD1, SLC24A3, SLC9A3, SLCO3A1, SORT1, SPSB1, SYT6, TANC2, TCERG1L, THSD4, THSD7B, TMEFF2, TMEM132D, TMEM163, TNIK, TRAP1, TRMT1L, TUSC3, UBXN2B, UBXN4, USP10, VIPR1, ZNF398, ZNF618, ZNF695, ZRANB3
